Gene lists read by software from the paper's tables and supplementary files (Rummagene). Names were converted to human gene symbols, whatever the organism studied; row order is not kept.

Genes (8): CHCHD7 COA1 COA3 COX14 COX20 MSS51 PET100 PET117
Column: 12859_2014_Article_6537.pdf-34-Gene_name_yeast; 12859_2014_6537_MOESM2_ESM.pdf-5-Gene_Name
Caption: of the methods and algorithms used in morFeus can be found in Additional file **2**  Additional file 2: Additional Information provides a detailed description of the algorithms used in the following steps of morFeus: 1) distance-based clustering of alignments; 2) cluster cutting; 3) reciprocal BLAST candidate selection and orthology verification by RBH. It furthermore contains information on the web-server implementation, the choice of E-value and database and the formulas used for calculating recall, precision, accuracy and F1-score. Additional information also contains the formulas of all functions tested for cluster cutting, Additional file 2: Figures S1-S3 plus figure legends, as well as Additional file 2: Tables S2, S4, S12 and S14. (PDF 13 MB)

Genes (7): AURKAIP1 CHCHD7 COA1 COA5 COA6 COX14 LRPPRC
Column: 12859_2014_Article_6537.pdf-34-Gene_name_vertebrate_human

Paper: PMC4137093
